Source: Rummagene, which extracts columns of genes from supplementary tables. Genes are given as human symbols even where the study used another organism, and not in the table's order.

Genes (6): KDM4C, ARRDC3, OCA2, PRC1, ZC3H11A, FGFR2
Column: oncotarget-07-75457.nxml--Genes_in_near_region
Caption: Table **2**  Logistic regression analyses on associations between eight SNPs and the risk of breast cancerPhetdCASC16PRC1FGFR2ARRDC3LOC105376214KDM4CDUSP4-MIR3148ZC3H11A

Paper: PMC5342752
